Gene lists read by software from the paper's tables and supplementary files (Rummagene). Names were converted to human gene symbols, whatever the organism studied; row order is not kept.

Genes (288): A3GALT2, ACP2, ACSS1, ACSS3, ACTR10, ACVR2B, ADGRD2, ADH1B, ADH1C, ADH5, ADH6, ADH7, ADORA2A, AFF4, AGBL1, AGBL2, AGMAT, ALDOA, ALG10B, ALPK1, AMBRA1, ANKK1, APOBR, ARHGAP1, ARHGAP15, ARHGAP27, ARID4A, ARL17A, ARL17B, ARPC1A, ARPC1B, ASPHD1, ATG13, ATP2A1, ATP5MF, ATP5MF-PTCD1, ATRAID, ATXN2L, AUTS2, BABAM2, BANK1, BCL2L10, BDNF, BEND4, BUD31, C1QTNF4, C4orf17, CAD, CADM2, CBX5, CCDC121, CCDC33, CD19, CDIPT, CELF1, CHN2, CHRM4, CKAP5, CLDN25, CLN3, COBL, COPS2, CPSF4, CRHR1, CSTF3, CUTA, CUX1, CYP11A1, CYP3A4, CYP3A43, CYP3A5, DAB1, DBN1, DDHD2, DDI2, DGKZ, DHODH, DNAH2, DNAH5, DNAJC5G, DOC2A, DRD2, DTD1, EFNB3, EHBP1, EIF2B4, EIF3CL, EIF4G1, EVI2A, EVI2B, EXOG, F2, FAF1, FAM131A, FAM180B, FAM227B, FGF21, FGF7, FIMP1, FKBP1B, FNBP4, FNDC4, FTO, FUT1, FUT2, GALK2, GALNT7, GCKR, GDF9, GDPD3, GINS2, GNB5, GNG4, GPBP1L1, GPR52, GRK6, GTF3C2, HARBI1, HDGF, HIPK3, HNRNPA1, HPR, HTR3B, IFT172, IL27, INO80E, INPP4B, ISL1, IZUMO1, KANSL1, KBTBD4, KCNC1, KLB, KLHL27, KLHL29, KRTCAP3, LAT, LEAP2, LETM2, LIAS, LINC02210-CRHR1, LRP4, LRPPRC, LRRC37A, LRRC37A2, LRRC4, MADD, MAMSTR, MAPT, MAST2, MDK, METTL25B, MLXIPL, MPV17, MRPL24, MRPL33, MTCH2, MTTP, MYBPC3, MYT1L, NCKAP5L, NDUFS3, NF1, NFATC2IP, NFE2, NPIPB6, NPIPB8, NR1H3, NR5A1, NR6A1, NRBP1, NSD3, NSF, NTN5, NUCKS1, NUP160, NUPR1, OLFML2A, OLIG1, ORC5, OTOL1, OTX1, OTX2, PDAP1, PDE4B, PHC2, PHF1, PIK3R3, PKHD1, PLCH1, PLEKHM1, PLEKHM2, PLPP5, PMFBP1, PPM1G, PPP4C, PPP6R3, PRDM11, PRR7, PSMA3, PSMC3, PSMD2, PTCD1, RABEP2, RABGAP1L, RAPSN, RASIP1, RBFOX1, RFC1, RGS6, RPL18, RPL9, RSRC1, RUNX1T1, SACK1E, SBK1, SECISBP2L, SEMA6D, SERGEF, SEZ6L2, SGF29, SH2B1, SH3RF2, SIX3, SLC30A3, SLC39A13, SLC39A8, SLC4A8, SLC5A6, SND1, SNTB2, SNX17, SPACA4, SPATA31H1, SPI1, SPNS1, SPPL2C, SPTBN1, SRR, STAM2, STH, STK33, SULT1A1, SULT1A2, SYNGAP1, SYT14, TBL2, TBX6, TCF4, TENM2, TLCD3B, TMEM131, TMEM161B, TMEM225B, TMEM69, TMOD3, TMPRSS5, TOM1L2, TP53, TRIM54, TRIM66, TRMT10A, TTC12, TUFM, UCN, UQCRQ, USP28, VPS4A, VRK2, WASF3, WDCP, WDPCP, WDR19, WNT3, XRN1, XYLB, YPEL3, ZAP70, ZBTB34, ZBTB37, ZNF394, ZNF408, ZNF512, ZNF513, ZNF655, ZNF789, ZSCAN25, ZW10
Column: media-1.xlsx-Table_S2-Table_S2_Common_Variant-Implicated_Genes_Associated_with_Alcohol_Consumption

Genes (34): ADH1A, ADH1B, ADH1C, AKAP6, AKAP9, ANKRD12, ANXA3, ATP2B1, CHRM3, CPSF6, DNAJA4, FOXP1, FRK, GCKR, GET4, GIGYF1, GRM5, KDM5B, KIF21B, MMEL1, MTOR, OR51D1, PLIN5, PMM2, PPFIA3, SCN7A, SLC29A1, SMG1, STK31, TSPYL2, UBR3, USP31, ZNF449, ZPR1
Column: media-1.xlsx-Table_S3-Table_S3_Rare_Variant-Implicated_Gene_Association_with_Alcohol_Consumption; media-1.xlsx-Table_S3-Unnamed_1

Genes (207): AADAC, ABCG2, ABRACL, ACACB, ACO1, ACSS1, ADGRG5, ADGRG6, ADGRL1, ADH1A, ADH1B, ADH1C, ADH4, ADH5, ADH6, ADH7, ADHFE1, ADIPOQ, AIRIM, AKAP7, AKR1A1, ALDH1A1, ALDH1A2, ALDH1A3, ALDH2, ALDH3A1, ALDH3B1, ALDH6A1, APOC4, ARHGAP26, ATG101, AWAT2, BBLN, BCKDHB, BRD10, CA14, CACNB3, CACNG4, CASQ2, CCDC71, CD24, CDK8, CELF1, CELSR3, CEP85L, CHRNB2, CKB, CPSF4, CYP2A13, CYP2B6, CYP2C18, CYP2E1, CYP3A43, CYP3A5, DDX6, DHRS3, DLGAP4, DNAH8, DNAJB12, DNAJB14, DNAJC25-GNG10, DNMT3A, DOCK9, DTNA, DYM, ECRG4, EEF2K, EPM2A, ERBIN, ESD, EXOC2, FAF1, FGF3, FMO3, FOXP1, FOXP2, FOXP4, FOXR2, GABPB1, GDF10, GIT1, GIT2, GLYAT, GOLGA6B, GRK6, GTF2IRD2, HBA2, HHIPL2, HIPK3, HSP90AA1, INHBC, INPPL1, KANK1, KCNE2, KDM8, KIF12, KIFC2, KPNA5, LDHAL6A, LDHD, LIMA1, LINS1, LRATD2, LRRC37A2, MASP2, MECP2, MECR, MGST1, MLF1, MLX, MLXIPL, MNS1, MPP3, NAGPA, NECAB3, NFAT5, NKX6-2, NLGN2, NRROS, OTUD6B, PANK2, PCMTD1, PDE4DIP, PGBD1, PHLPP2, PKLR, PM20D1, PPP1R9A, PRKAB2, PRKAR2A, PSD2, PTEN, PTGR1, PTGR2, RABEP2, RAD23A, RASA3, RGN, RTN2, SBK1, SCRN3, SECISBP2L, SH3BP4, SH3YL1, SLC24A2, SLC35A2, SLC4A8, SLC5A6, SMG1, SND1, SNRPC, SNTB1, SPAG8, SPTBN1, SRXN1, STAM2, STT3A, SULT1A1, SULT1A2, SYNJ2, TANC2, TELO2, TENT2, TESMIN, TGFB2, TMTC1, TP53I3, TRIM45, TRMT6, TRPM4, TRPM7, TTC21B, TXK, UGT1A1, UGT1A10, UGT1A3, UGT1A4, UGT1A5, UGT1A6, UGT1A7, UGT1A8, UGT1A9, UGT2A1, UGT2A3, UGT2B10, UGT2B15, UGT2B17, UGT2B28, UGT2B4, UGT2B7, UGT3A2, ULK3, VAT1L, VSIG10, XYLT1, YEATS4, ZBTB18, ZBTB21, ZBTB8B, ZKSCAN1, ZKSCAN5, ZNF215, ZNF394, ZNF397, ZNF483, ZSCAN25, ZSCAN32
Column: media-1.xlsx-Table_S4-Table_S4_Alcohol_Consumption_Network_Nodes

Genes (6): FOXP1, GET4, GIGYF1, GRM5, KDM5B, MMEL1
Column: NIHPP2024.02.26.582195v1-supplement-2.pdf-0-Unnamed_1

Genes (6): MTOR, PLIN5, PPFIA3, SLC29A1, UBR3, USP31
Column: NIHPP2024.02.26.582195v1-supplement-2.pdf-0-Unnamed_2

Paper: PMC10925118
